Source: Rummagene, which extracts columns of genes from supplementary tables. Genes are given as human symbols even where the study used another organism, and not in the table's order.

Genes (38): SMAD7, TRAF4, ARID5A, MSR1, NDUFV2, SNX9, PARD6G, PEG10, CASZ1, SLCO4A1, SEMA6B, TAMALIN, EMP1, DUSP10, JADE3, C4B, KRT79, CEMIP2, MCAM, ERMN, SKIL, SH3D19, FN1, MAPK8IP1, DUSP4, LZTS3, ATG2A, PPP1R16B, MERTK, PER1, EPAS1, CA14, N4BP3, CFAP45, TNFRSF13C, SPAG4, CYP1B1, DUSP8
Column: 12884_2025_8160_MOESM5_ESM.xlsx-Supplementary_Table_4-geneID; 12884_2025_8160_MOESM5_ESM.xlsx-Supplementary_Table_4-gene_name

Paper: PMC12522336
